Paper: PMC11087845
Gene lists read by software from the paper's tables and supplementary files (Rummagene). Names were converted to human gene symbols, whatever the organism studied; row order is not kept.

Column: CAM4-13-e7228-s001.docx-0-ABCF1
Genes (49): ADM, ADORA2A, AKT1, ANGPT2, ARG1, ATM, AXL, BCL2, BIRC5, BLK, BLM, BRCA1, BRCA2, BRIP1, BTLA, C1QA, C1QB, CCL13, CCL18, CCL2, CCL20, CCL21, CCL22, CCL4, CCL5, CCL7, CCND1, CCR2, CCR4, CCR5, CD14, CD163, CD19, CD1C, CD2, CD209, CD244, CD247, CD27, CD274, CD276, CD28, CD38, CD3D, CD3E, CD3G, CD4, CD40, CD40LG

Column: CAM4-13-e7228-s001.docx-0-CD44
Genes (49): CD47, CD48, CD6, CD68, CD69, CD70, CD74, CD79A, CD79B, CD80, CD84, CD86, CD8A, CD8B, CDKN2A, CEACAM3, CMKLR1, CPA3, CSF1R, CSF2, CSF2RB, CSF3R, CTAG1B, CTLA4, CTSS, CTSW, CX3CL1, CX3CR1, CXCL1, CXCL10, CXCL11, CXCL12, CXCL13, CXCL5, CXCL8, CXCL9, CXCR2, CXCR3, CXCR4, CXCR6, CYBB, DLL4, EGFR, EIF2AK2, ENTPD1, EOMES, FAS, FASLG, FCAR

Column: CAM4-13-e7228-s001.docx-0-FCGR1A
Genes (49): FCGR2B, FCRL2, FGF13, FOXP3, FPR1, FUT4, G6PD, GBP1, GNLY, GUSB, GZMA, GZMB, GZMH, GZMK, HAVCR2, HDC, HERC6, HIF1A, HLA-DMA, HLA-DMB, HLA-DOA, HLA-DOB, HLA-DPA1, HLA-DQA2, HLA-DRA, HSD11B1, ICAM1, ICOS, ICOSLG, IDO1, IFI27, IFI35, IFI6, IFIH1, IFIT1, IFIT2, IFIT3, IFITM1, IFITM2, IFNG, IL10, IL10RA, IL12RB2, IL15, IL17A, IL18, IL1A, IL1B, IL2

Column: CAM4-13-e7228-s001.docx-0-IL21R
Genes (49): IL2RA, IL2RB, IL2RG, IL4, IL6, IL7R, IRF1, IRF4, IRF9, ISG15, ITGA1, ITGAE, ITGAL, ITGAM, ITGAX, ITGB2, KIR2DL3, KIR3DL1, KIR3DL2, KLRB1, KLRD1, KLRK1, LAG3, LCK, LILRB2, LY9, LYZ, MAGEA1, MAGEA12, MAGEA4, MAGEC2, MELK, MKI67, MLANA, MLH1, MMP9, MRC1, MS4A1, MS4A2, MS4A4A, MSH2, MSH6, MTOR, MX1, MYC, NBN, NCAM1, NCR1, NECTIN2

Column: CAM4-13-e7228-s001.docx-0-NFKBIA
Genes (49): NKG7, NOS2, NT5E, OAS1, OAS2, OAS3, PDCD1, PDCD1LG2, PDGFA, PDGFB, PECAM1, PIK3CA, PIK3CD, PMS2, PNOC, POLR2A, PRF1, PSMB10, PSMB9, PTEN, PTGER4, PTGS2, PTPN11, PTPRC, PVR, RAD51, RB1, RORC, RUNX3, S100A12, S100A8, S100A9, SDHA, SELL, SH2D1A, SIGLEC5, SLAMF7, SNAI1, SPIB, STAT1, STAT3, STAT4, TAP1, TBP, TBX21, TCL1A, TDO2, TFRC, TGFB1

Column: CAM4-13-e7228-s001.docx-0-TIE1
Genes (38): CXCL2, FCGR3B, GZMM, HLA-DQA1, HLA-DRB1, HLA-E, OAZ1, PF4, PRR5, STK11IP, TBC1D10B, TIGIT, TLR3, TLR7, TLR8, TLR9, TNF, TNFRSF14, TNFRSF17, TNFRSF18, TNFRSF1A, TNFRSF1B, TNFRSF4, TNFRSF9, TNFSF10, TNFSF13B, TNFSF18, TNFSF4, TNFSF9, TPSAB1, TRAT1, TWIST1, UBB, VCAM1, VEGFA, VTCN1, ZAP70, ZEB1

Column: CAM4-13-e7228-s001.docx-5-Hugo_Symbol
Genes (27): BTG1, CCND1, CDK4, CDK6, CDKN1B, CDKN2A, CDKN2B, DAXX, EGFR, FGF19, FGF3, FGF4, FGFR1, FOXA1, H1-2, KDR, MAP2K4, MCL1, MDM2, MET, MTAP, MYC, NFKBIA, PIK3CA, SOX2, SRSF2, YES1
